Paper: PMC12796215
Source: Rummagene, which extracts columns of genes from supplementary tables. Genes are given as human symbols even where the study used another organism, and not in the table's order.

Column: 41598_2025_31524_MOESM1_ESM.docx-1-Ferroptosis_2
Genes (21): APOE, SLC25A6, SERPINF2, EGFR, APOA4, ERVMER34-1, CFB, JCHAIN, MRS2, THRB, APOH, VCAM1, ECM1, AHSG, APOA1, FN1, CD5L, C4BPA, KNG1, GRN, XPNPEP1
